Paper: PMC12554056
Source: Rummagene, which extracts columns of genes from supplementary tables. Genes are given as human symbols even where the study used another organism, and not in the table's order.

Column: main.nxml-Table_2a-Unnamed_2
Genes (20): C1QTNF3, TNFRSF1B, IGFLR1, GPD1, ASNS, GHRH, LARGE1, TREM2, CDCP1, RAB35, PRRG1, KCTD13, CTSS, LRATD2, PLXNB2, FABP4, CDH23, MSR1, RNASE1, CHST11

Column: main.nxml-Table_2b-Gene_Symbol
Genes (10): CYBRD1, PPM1F, MFAP2, MSR1, SPARCL1, MRPL33, CLEC12A, SFRP1, FASLG, PARK7

Column: main.nxml-Table_2c-Gene_Symbol
Genes (9): FAHD1, RFXAP, TTC9, TAF10, MLN, SYT6, AHSG, TNFRSF1A, ZAP70

Column: main.nxml-Table_3a-Unnamed_2
Genes (29): FJX1, PLXNB2, PTGDS, APOD, RNASET2, FABP4, TAGLN, GPNMB, GBP5, CHST11, LRATD2, LARGE1, CRABP2, RAB35, PPT1, TNFRSF1B, GNPTG, ASNS, RNASE1, TNFRSF10B, CDCP1, MSR1, TNFRSF1A, FMR1, NDUFA2, GLDN, TREM2, PLXDC2, IGFLR1

Column: main.nxml-Table_3b-Gene_Symbol
Genes (16): CHST15, EPHB2, FZD7, ALDH1B1, CYBRD1, GLTPD2, SLITRK2, MGAT5, GPD1, EPHA6, RGS4, THBS4, AARSD1, TAGLN, KCTD13, PARK7

Column: main.nxml-Table_3c-Gene_Symbol
Genes (15): PPM1G, ENTPD1, FAHD1, EHD2, CD22, ZBTB7A, DDIT3, LECT2, DDR2, C1QTNF3, TTC9, MPDZ, MUSTN1, GAL3ST1, RPS12

Column: main.nxml-Table_4-Gene_Symbol
Genes (31): RAB35, SLITRK2, SYT6, RNASE1, FABP4, PRRG1, TNFRSF1A, GPD1, GLDN, PARK7, KCTD13, PLXNB2, GNPTG, GBP5, CDH23, APOD, CDCP1, CRABP2, FJX1, AARSD1, CHST11, MSR1, TREM2, TNFRSF1B, PTGDS, LARGE1, CYBRD1, CTSS, CHST15, IGFLR1, ASNS

Column: mmc1.xlsx-T-Test_NPASC_vs_CC-Gene_Symbol
Genes (61): EPHB2, PMEL, NCR1, FMR1, VSNL1, MEP1A, GPNMB, SLITRK2, SNRPA, RELT, CD22, NRXN3, PPT1, PTGR1, TNFRSF10B, DLX3, C1QTNF4, RGS4, SEC22A, GAL3ST1, ADAM7, PPP1R1A, TAGLN, CD33, HNRNPA1, ENPEP, STAMBPL1, TPM2, KLK12, ATP2A3, EHD2, MUSTN1, DDR2, PTK7, GLDN, ENTPD1, PTPN9, RPS12, PPBP, KIAA1549L, ATP5F1B, APP, SIGIRR, ANKRD1, ST8SIA2, DSG1, BCL2L1, CRABP2, HAO1, GNPTG, NDUFA2, PLTP, CDH1, PTGDS, PCDHGA12, HNRNPAB, ACAD8, LEAP2, SPARC, PLXDC2, MATN4

Column: mmc1.xlsx-U-Test_NPASC_vs_CC-Gene_Symbol
Genes (316): RPS7, NEIL1, NRG1, GNE, IL3RA, SNRPA, FASN, MYG1, INPP5A, PLXND1, STAMBPL1, SSX4, HEY1, PDE4C, MATN4, FZD7, SPINK13, XCL2, PPT1, TNFRSF10B, FGF1, LIN7B, GAS2, CSRP2, HNRNPDL, ENPEP, EPHB4, ATE1, SEMA5B, MEP1A, ADAM11, KLK12, YAP1, SFTPD, DEFA1, PPM1G, KLF4, RECQL, RPS5, CRLF1, RAD51, DGKB, MSR1, LILRB2, MGAT2, CBX2, RGS4, ZAP70, SPINK4, KIAA1549L, XXYLT1, FNTA, IL6ST, RPS19, ACAD8, PDLIM4, HSD17B14, FAM171B, GAS1, CA10, B4GALT2, KREMEN1, ACE, PLXNB2, APOD, HES1, ATP2A3, POLB, MGAT5, IL18BP, HEPACAM, ANKRD1, HNRNPA1, LRRTM2, ISLR2, HMGB1, TCL1A, SIGLEC7, CMA1, GIPC1, DR1, TMEM237, S100A16, KXD1, EPS8L2, CD44, TFAM, RBBP4, LDHA, EIF4A2, UPP2, SLITRK5, ADAM8, CRTAM, METTL3, CHST11, ADGRE2, SNRPA1, CD300LB, RHOQ, MRTO4, AHSG, EIF1B, TPM2, SERPINA10, ZBTB7A, TAGLN, CBX1, RPS20, HNRNPAB, MUSTN1, GAL3ST1, KIR2DL5A, PCDHGA10, TNFRSF21, CD5, FABP3, KIAA1143, ENTPD1, DDX19A, BMPER, RPS4X, ADAM23, HNRNPF, BLOC1S1, LBP, EPHB2, PTPN9, SRC, LRATD2, FMR1, PMEL, C1orf50, MGAT4C, CNTN5, SEMA6A, ZHX2, PPP3R1, ADGRE5, BUD31, SORT1, CDCP1, NCR1, RIOX2, EHD2, PABPN1, FJX1, GPNMB, PPP4R3A, VCP, NME2, RNF215, SLITRK2, NRXN3, ANGPT2, VIT, L1CAM, ST8SIA2, SIGIRR, LRRC4, RPS12, IGFLR1, SELENOH, HAO1, PCDHGA12, PDE7A, GFRAL, SEPTIN1, RELT, HNRNPD, UMOD, RPS10, HNRNPA2B1, CASP3, PGD, TNFRSF1A, PLTP, PTGDS, PWWP3A, CHD1L, IL13RA1, TXNL4A, YY1, ADAM7, CD33, MORF4L1, SNRPB2, WNT7A, CA4, VCX, THYN1, RPS27A, PURA, CD300C, DNAJB12, KREMEN2, RAB3D, FGF8, GNPTG, PSMD7, DTNBP1, BIRC7, NRBF2, NUCLEOLIN, YARS2, RPL12, GLTPD2, XAGE2, CHST15, PAICS, NUDT3, TNFRSF1B, SAP18, PIK3IP1, CTRL, PLOD3, LRP1, APP, LY6G6C, EPHA2, RNASET2, B3GNT8, PTK7, UBC, NCR3LG1, ZNRF3, CTAG1A, PARK7, LECT2, UNC5B, GIMAP4, H2BC21, DDIT3, HJV, SOD1, SYNCRIP, KHSRP, C11orf87, PLXDC2, INPP5E, PPP1R1A, CDH1, LTO1, VSNL1, SF1, MPDZ, PTN, CHMP1A, GLDN, COL6A1, DDR2, ECM1, CASQ2, LSM3, CD22, CD86, BRICD5, TPO, POLR2E, PPBP, THBS4, POLH, YWHAB, AGRN, NVL, CRABP2, NONO, UBA3, ELAC1, SOST, SMNDC1, YEATS4, IGF1R, UBE2Z, BCL2L1, CFDP1, MMP7, ABCD4, MED28, CD200R1, MRI1, BAG6, PDCL3, ROR1, LEAP2, TGFB1, TYRO3, NDUFA2, SPARC, NPM1, DLX3, ATP6V1F, DSG1, SCARF2, ZYX, EIF1AD, DYNC1LI1, BAMBI, ATP5F1B, XRCC6, CDH15, CD163, ERO1A, IRF6, FZD2, YWHAQ, TIMM8A, TTC9, BCL2, NBL1, WNT5B, JAM2, CASP4, MMP19, EMG1, C1QTNF4

Column: mmc2.xlsx-T-Test_NPASC_vs_HC-Gene_Symbol
Genes (171): HLF, PACSIN1, CLEC12A, CD300A, FCGBP, LRP10, ERGIC1, PTN, SLITRK1, MGAT5, PSMB10, SERPINA3, KIR2DL5A, BCL2L10, GPD1, RSPO1, TPPP3, LARGE1, PPM1F, SPINK14, RIPK1, FASN, CCN4, APOD, CCNE1, SERTAD3, RFXAP, PRC1, SRGN, STIP1, FZD10, SKP1, GHRH, IL17C, HMX2, CYB5D2, PLXNB2, QPCT, GK5, MMP7, CAMK1, BHMT2, MTCP1, MRPL33, RNASE1, NDUFA2, SH3KBP1, MSR1, CD40LG, GLDN, SERPINA10, CD58, PGM5, EPHB1, SERPINC1, PDE11A, NETO2, ADH1B, NAPEPLD, TOR1AIP2, TREM2, GLYATL2, LECT2, TNFRSF1B, CDH23, TF, CHST12, MPDZ, GBP5, NEURL4, TTC17, SLAMF1, MLN, NCF2, FZD7, SFRP1, SYT1, TNFRSF10B, FABP4, AHSG, KCTD13, DCLK1, SYT6, CGB3, KCNA10, FABP3, UNC5B, SARS2, VARS1, ZW10, EPHB2, RSPO3, TDO2, TCTN2, ASNS, HSPA13, EPHA6, C1QTNF3, CUL9, CCN6, SVEP1, CDC25A, TTC9, RAB35, CDCP1, HMOX1, MAT2B, QSOX1, RGS4, ADGRE2, GOLM1, MFAP2, MAGEA3, FJX1, AARSD1, PARK7, KCTD4, DNAJC19, MICALL1, PDLIM3, IL2, SPATA20, TGM2, IFNL1, SPN, CANT1, TNFRSF1A, DUSP6, ZAP70, CHST15, HTR7, LRIT2, LRATD2, FAHD1, CTSS, C1QC, GLRX5, TGFB1, PLXDC2, NPDC1, IL15RA, RNASET2, PPM1G, GPX3, PRRG1, LYG2, CDH15, CYBRD1, CSNK2A2, HAT1, CHST11, ARSA, BMP7, NRG2, TAGLN, PTGDS, SPAG11B, PPT1, VEGFD, ACADSB, SPARCL1, FASLG, ADM, PSG1, TAF10, INHBA, ALDH1B1, LRP1B, DCPS, IGFLR1, GNPTG

Column: mmc2.xlsx-U-Test_NPASC_vs_HC-Gene_Symbol
Genes (193): PPM1F, LRATD2, APOD, DUSP6, LECT2, MMEL1, FAM174A, IFNAR1, GOLM1, TPPP3, HMOX1, MPDZ, CTSS, SERPINC1, CHST15, CLEC12A, EPHB2, PTGDS, CASP10, INHBB, GLDN, ALDH1B1, HPX, TREM2, CDCP1, DCPS, CTRB2, TAGLN, EHD2, YWHAE, DDIT3, MMP7, CDH15, CHST12, PACSIN1, SPATA20, GBP5, SYT6, HAT1, SPARCL1, SEMA4A, CD58, ZG16B, TNFRSF1A, VEGFD, TTC9, UNC5B, TNFRSF1B, NGDN, SNF8, EPHA2, ASNS, ADM, MTCP1, CDH23, CAMK1, PPT1, FJX1, PARK7, FABP3, ARSA, SLITRK1, PDK1, GPN1, FASLG, PGM5, IGFLR1, NPDC1, KIR3DL2, FAHD1, ZBTB7A, IL4, CHST11, SPAG11B, FMR1, LILRA2, CCN4, STIP1, FABP4, CD300A, SERTAD3, MGAT5, BMP7, IL11, KCNA10, MRPL33, PECAM1, TGM2, TDO2, PPM1G, SFRP1, LAYN, CD47, DNAJC19, ZW10, QSOX1, MIEF1, AARSD1, RTN4R, ZNF275, FASN, AHSG, RGS4, ERN1, CCNB2, BEX5, GHRH, ENTPD1, NDUFA2, CRTAM, TNFRSF10B, ING4, PYCR2, MSR1, PCDHGB1, TGFB1, PLCXD3, PDE2A, MLN, BPGM, KCTD13, GK5, SERPING1, PPID, MFAP2, SERPINA10, RNASE1, H2AZ1, HSPA13, NSMCE1, RFXAP, VWC2, FZD7, HSPA1L, SH3KBP1, RIPK1, C1QTNF3, ZAP70, VEPH1, LARGE1, BCL2L10, ABL1, TAF10, EPHA6, PRRG1, IFNL1, CD22, CGB3, SH3BP5, LMNB1, RSPO1, FCGBP, CCL24, C1QC, APMAP, COCH, CANT1, ERGIC1, NRG2, KIR2DL5A, ARID3A, MSRB2, KCTD4, PLXDC2, SERPINA3, PLXNB2, CYBRD1, PSAP, GPX3, DDR2, PSMB10, RNASET2, TF, CCDC9, CEMIP2, LRP10, RAB35, GPD1, MAT2B, TERB2, MAGEA3, SENP7, ADGRE2, METAP1D, CSNK2A2, EFNA1, CCNE1, GNPTG, LRRC3B, PRC1, SKP1, POLR1C, POFUT3

Column: mmc3.xlsx-ANOVA-Gene_Symbol
Genes (134): GBP5, SH3KBP1, CHST11, H2BC21, FABP4, SLITRK2, THBS4, BCL2L1, PRRG1, BLOC1S1, ALDH1B1, CCT7, POFUT3, NDUFA2, RNASE1, QSOX1, GOLM1, EPHA2, GAL3ST1, ZW10, MFAP2, SERPINA10, TGFBR3, FABP3, CDH15, GNPTG, FZD7, BCL2L10, UNC5B, C1orf50, NHP2, CLEC12A, IL15RA, PMEL, ARL11, PPT1, MMP7, TTC9, TAF10, PCDHGB1, GPX3, MLN, GPD1, ERGIC1, S100A16, COCH, MIEF1, FMR1, FJX1, LAG3, PTGDS, CD22, CYBRD1, CD58, MRPL33, FAM171A2, EPHB2, KCTD13, CYB561D1, GLTPD2, VEPH1, PLXNB2, LBP, FCGBP, SNRPA1, ACAD8, LECT2, TNFRSF1B, RPS12, CDH23, AARSD1, RIOX2, INHBB, TAGLN, PPM1G, SYT6, HMOX1, TREM2, TMED9, TNFRSF1A, CDCP1, RAB35, SPARCL1, CLEC4G, RNASET2, RGS4, SERPINA3, ASNS, EPHA6, GPNMB, MSR1, TF, FAHD1, GHRH, AHSG, RIPK1, FZD2, RFXAP, PLXDC2, CHST15, TPPP3, IGFLR1, CHST12, B4GALT1, VWC2, DCPS, DR1, PARK7, SFRP1, DSG1, CTSS, NPDC1, TNFRSF10B, CLU, ADGRE2, FASN, STIP1, LARGE1, MGAT5, KIR2DL5A, LRP10, PLTP, CRABP2, GLDN, LRATD2, TFAM, ZAP70, APOD, ZHX2, ANXA2, C1QTNF3, EHD2, PSMB10, METTL3

Column: mmc3.xlsx-KW-Gene_Symbol
Genes (105): FZD2, CDH1, GBP5, PTGDS, GNPTG, TF, PLXNB2, ZAP70, FABP4, CA10, PSMD7, TAF10, FASN, TNFRSF10B, SYT6, CDCP1, KIR2DL5A, DDIT3, MFAP2, NRG2, MPDZ, STIP1, ARSA, RPS12, QSOX1, FJX1, PLXDC2, LRP10, AHSG, MLN, CCNE1, COCH, RFXAP, TGM2, FMR1, C1QTNF3, GHRH, SERPINA3, DSG1, PPM1G, LRATD2, ENTPD1, SERPINA10, CYBRD1, GAL3ST1, LARGE1, RAB35, CHST15, TCL1A, RNASET2, TNFRSF1B, ZBTB7A, KCTD13, HAO1, MIEF1, MGAT5, GLDN, EHD2, FAHD1, PARK7, MUSTN1, THYN1, BIRC7, CD22, SFRP1, EPHB2, C1orf50, GK5, EPHA6, TNFRSF1A, SLITRK2, CDH23, IGFLR1, NDUFA2, AARSD1, CTSS, PDE2A, TPPP3, CLEC12A, FZD7, PPT1, TAGLN, APOD, SPARC, BCL2L10, GPD1, GPNMB, GPN1, SPARCL1, ACAD8, VEPH1, RNASE1, SKP1, ADGRE2, DDR2, CHST11, TREM2, LECT2, RGS4, ALDH1B1, ASNS, MSR1, PRRG1, TTC9, CRABP2

Column: mmc4.xlsx-ANOVA-Gene_Symbol
Genes (285): CD47, BMPER, MRPL33, SPARC, POFUT3, CLU, ZBTB7A, IL15RA, ADH1B, ALDOA, C11orf87, TOR1AIP2, FAM171A1, DCLK1, VWC2, EPHB1, CCT7, LARGE1, ACAD8, APP, STIP1, ZW10, LRRC4, TAF10, IFNL1, CHST11, CD300C, NVL, ASPN, FAM20B, SERPINC1, LBP, HSPA13, LILRA2, CTAG1A, C4BPA, ACAT1, LSM3, RAB35, CD33, AGRN, HSPA12A, ENTPD1, MICALL1, TCEA3, CDH1, MAP1LC3B2, EHD2, CCNB2, FBLN5, NETO2, THBS4, GP1BB, FNTA, ST8SIA1, PRRG1, CLEC4G, TIMM10, TNFRSF1A, NDUFA2, APOD, RGS4, GHRH, RPS5, DUSP6, RPS20, ASNS, HTR7, FABP4, SYT6, PLXND1, CYB561D1, POLR2E, CTSS, TNFRSF10B, HAT1, CASP4, METTL3, RPL12, PCDHGA12, TAGLN, PDK1, SLITRK5, SH3KBP1, XCL2, PCDHGA10, RPS12, GFRAL, ATP5IF1, EMG1, CDH15, TF, SPARCL1, PLTP, NELFE, VEGFD, CD40LG, PTK7, MIEF1, FJX1, BMP6, GLTPD2, FGB, HNRNPA1, GPX3, VEPH1, TPO, SRC, CGB3, QPCT, ALDH1B1, NRXN3, EBAG9, B4GALT1, CCNE1, FASN, ATE1, PLXNB2, POLR1C, SERPINA3, NPDC1, RPS27A, CA10, IGFLR1, COL28A1, AARSD1, MGAT5, HNRNPAB, ZHX3, H2AC1, CCL25, LRP10, CRABP2, TREM2, MAT2B, UBL3, ARSA, LILRB2, ERGIC1, MEP1A, CSNK2A2, CD22, KIR2DL5A, HMOX1, TPM2, FMR1, BMP7, ERO1A, ZAP70, H2BC21, TPPP3, DGKB, C5, NEIL1, TNFRSF1B, LECT2, BMP4, TMED9, SFRP1, FABP3, RIPK1, PTN, FAM171A2, PSMB10, SERPINA10, SEPTIN1, S100A16, ADGRE5, EFNA1, COCH, CDH23, MMP7, CHST12, CD300A, ARL11, RNASE1, GOLM1, SLITRK2, CDCP1, ST8SIA2, RECQL, ADGRE2, LAG3, NHP2, FZD7, TGFBR3, TCL1A, EFNA2, SVEP1, BCL2L10, PPT1, SKP1, DR1, SRGN, TIMM8A, LRATD2, AHSG, EPHB2, BLOC1S1, TGM2, UNC5B, ROR1, FCGBP, RNASET2, MLN, ZHX2, CYBRD1, PARK7, FAHD1, INHBB, QSOX1, LEFTY2, PPM1F, GBP5, DSG1, UMOD, EPS8L2, SLITRK1, TGFB1, ANXA2, SPAG11B, TTC17, GAL3ST1, ARID3A, LAYN, SEMA6A, SF3B6, KCTD13, TOX3, MSRB2, CLEC12A, C1QTNF3, GLDN, CD163, PDE2A, SIGLEC7, DCPS, EPHA6, GPD1, UBC, EBP, CTSZ, TFAM, RFXAP, MFAP2, BCL2L1, RSPO1, GPNMB, NRG2, C1QL1, ADAM11, CD5, SNRPA1, CDC25A, PTGDS, LMNB1, ATP2A3, SIGIRR, GNPTG, EPHA2, PLXDC2, PPIE, ADAMTSL1, PPM1G, C1orf50, PMEL, TDO2, GDAP1L1, PGM5, PSMD7, GAS1, XXYLT1, FASLG, HSPD1, MSR1, CD58, PACSIN1, CRTAM, TTC9, FZD2, ANGPT2, PSAP, RIOX2, CHST15, PCDHGB1

Column: mmc4.xlsx-KW-Gene_Symbol
Genes (258): LECT2, SPARCL1, CTAG1A, CDH15, GNPTG, CDCP1, PLXNB2, CGB3, CASP4, CSNK2A2, EPHB2, CA10, PLCXD3, GHRH, LRP10, EPHA6, EMG1, CHST15, FABP3, GK5, CD47, ING4, PRRG1, ALDH1B1, TNFRSF10B, PTN, ERN1, SPINK13, ZNF275, PSMB10, CCT7, ADAM11, PSMD7, ZW10, TPPP3, CRTAM, PMEL, CCDC9, TF, PPM1G, ATP2A3, NDUFA2, SIGLEC7, CDH23, HAO1, HSPA13, PDE2A, ADGRE2, RPS12, BCL2L1, STIP1, FGF8, NRBF2, IL4, NGDN, CRABP2, GPN1, LRATD2, HES1, KIR2DL5A, C1QTNF3, SERPINA10, PGM5, APP, MIEF1, DCPS, ADAMTSL1, GPX3, LMNB1, MAT2B, C1orf50, TAGLN, CD22, PPT1, PLXDC2, HMX2, PWWP3A, DSG1, ADM, FZD2, SENP7, SH3KBP1, GFRAL, TCL1A, PARK7, FMR1, SH3BP5, CTSS, ZHX2, PDK1, DUSP6, SFRP1, GLDN, FJX1, ENTPD1, FCGBP, CLEC12A, NCR1, MPDZ, ZBTB7A, BIRC7, MSR1, PCDHGB1, UBC, TREM2, CD58, MRPL33, CHST11, PYCR2, HMOX1, YWHAQ, TPO, DDR2, MAP1LC3B2, PECAM1, LAG3, ARID3A, GPNMB, LTO1, DYNC1LI1, ADGRE5, METTL3, SPAG11B, ASB9, THYN1, DDIT3, ASNS, RGS4, TGFB1, NMRK1, COCH, ELAC1, BCL2L10, LAYN, CEMIP2, DGKB, LRP1, ADAM8, EPS8L2, PTGDS, EFNA1, PCDHGA10, TAF10, GAL3ST1, VWC2, EPHB4, ARSA, CLEC4G, HPX, SKP1, METAP1D, MMP7, GOLM1, CTRB2, RNASET2, RPS27A, MMEL1, RSPO1, MTCP1, YEATS4, FAHD1, GAS2, TPM2, POFUT3, BPGM, EBAG9, NPDC1, IRAG2, TERB2, MGAT5, SLITRK2, AARSD1, TGM2, MSRB2, TTC9, PACSIN1, EPHA2, FABP4, MFAP2, CCNB2, ZG16B, CHST12, CCL27, MAGEA3, CHD1L, FZD7, DNAJC19, TNFRSF1B, KCNA10, APMAP, DHRS3, INHBB, BEX5, QSOX1, SLITRK1, STAMBPL1, RFXAP, LARGE1, C4BPA, TFAM, SERPINC1, KIAA1143, APOC1, KCTD13, RAB35, VEPH1, ZAP70, TNFRSF1A, IL15RA, IL11, SERPINA3, GPD1, BMP6, APOD, EHD2, PPID, FASN, CCL24, NRG2, IFNAR1, ACAD8, SRC, BMP4, GLTPD2, UNC5B, MUSTN1, RNASE1, C1QC, TTC17, AHSG, DCLK1, CD300A, ERGIC1, CD5, SPARC, CASP10, SYT6, RIPK1, XCL2, MLN, PTP4A1, TOX3, PLTP, IGFLR1, NRXN3, S100A16, ST8SIA2, CCNE1, FGF6, DR1, CYBRD1, CDH1, PRC1, GBP5, THBS4, IFNL1, LILRA2, HMG20B
